Paper: PMC10733830
Gene lists read by software from the paper's tables and supplementary files (Rummagene). Names were converted to human gene symbols, whatever the organism studied; row order is not kept.

Column: BLOOD_BLD-2023-020118-mmc4.xlsx-ST4_1-GENE; BLOOD_BLD-2023-020118-mmc4.xlsx-ST4_1-Ensembl_gene_ID
Caption: Supplemental Table 4
Genes (41): FERMT3, GP1BB, RUNX1, HPS5, VPS33B, LYST, STIM1, VIPAS39, FLNA, HPS4, GNE, TUBB1, ABCG5, ABCC4, WAS, P2RY12, NBEA, HPS6, MYH9, MECOM, GFI1B, RBM8A, HPS3, AP3B1, MPL, ANO6, HPS1, ACTN1, ITGA2B, STXBP2, ETV6, GP9, RASGRP2, DTNBP1, PLAU, ITGB3, TBXAS1, GP6, GP1BA, ABCG8, NBEAL2

Column: BLOOD_BLD-2023-020118-mmc4.xlsx-ST4_3-GENE; BLOOD_BLD-2023-020118-mmc4.xlsx-ST4_3-Ensembl_gene_ID
Caption: Supplemental Table 4
Genes (35): ABCG8, STIM1, F8, NBEA, AP3B1, P2RY12, HPS3, VWF, GP6, HPS1, RUNX1, WAS, PLAU, HPS6, ACTN1, GP1BA, ITGB3, ABCG5, GNE, ETV6, TUBB1, ABCC4, VIPAS39, GFI1B, DTNBP1, MYH9, RASGRP2, MPL, TBXAS1, STXBP2, LYST, ANO6, FLNA, ITGA2B, F9

Column: BLOOD_BLD-2023-020118-mmc3.xlsx-ST3_1-Gene; BLOOD_BLD-2023-020118-mmc1.xlsx-ST1_2-HGNC_ID; BLOOD_BLD-2023-020118-mmc1.xlsx-ST1_2-HGNC_symbol; BLOOD_BLD-2023-020118-mmc1.xlsx-ST1_2-Ensembl_gene_ID
Caption: Supplemental Table 3
Genes (92): FGB, MECOM, GP1BB, MYH9, AP3D1, SERPINC1, HRG, F5, RUNX1, F9, FYB1, RASGRP2, HPS4, DTNBP1, FGG, HOXA11, GP6, VIPAS39, GP1BA, MCFD2, BLOC1S6, F13B, STIM1, TBXA2R, F8, F13A1, GATA1, GFI1B, RBM8A, PIGA, PLAU, MPIG6B, LYST, FGA, IKZF5, VWF, GNE, ADAMTS13, ETV6, ACTN1, HPS5, HPS3, SRC, SERPIND1, ABCG8, ANKRD26, ABCC4, HPS6, FLNA, ANO6, SERPINF2, F12, NBEAL2, DIAPH1, SERPINE1, FERMT3, CYCS, GP9, WAS, HPS1, VKORC1, ACTB, F10, F7, VPS33B, ITGA2B, KDSR, AP3B1, FLI1, TUBB1, PROC, ARPC1B, PROS1, MPL, THPO, PLA2G4A, ITGB3, STXBP2, NBEA, TBXAS1, ABCG5, GGCX, F2, P2RY12, BLOC1S3, LMAN1, PLG, CDC42, F11, SLFN14, KNG1, THBD

Column: BLOOD_BLD-2023-020118-mmc3.xlsx-ST3_3-GENE
Caption: Supplemental Table 3
Genes (51): DIAPH1, FLNA, MPL, MECOM, PLA2G4A, HPS3, TUBB1, CYCS, DTNBP1, GP6, KDSR, RBM8A, TBXA2R, GP1BB, FERMT3, HPS6, ARPC1B, TBXAS1, HPS5, GP1BA, GNE, GFI1B, ANO6, STIM1, HPS1, WAS, GP9, LYST, RUNX1, STXBP2, HPS4, ABCG5, ETV6, SLFN14, ABCC4, THPO, ANKRD26, ACTN1, NBEAL2, ITGA2B, VPS33B, P2RY12, MPIG6B, NBEA, MYH9, PLAU, ITGB3, RASGRP2, ABCG8, AP3B1, VIPAS39

Column: BLOOD_BLD-2023-020118-mmc3.xlsx-ST3_4-GENE
Caption: Supplemental Table 3
Genes (20): FGA, F11, LMAN1, F12, FGB, F9, MCFD2, F7, SERPINF2, GGCX, F10, F5, F13A1, VWF, F2, KNG1, F8, FGG, F13B, VKORC1

Column: BLOOD_BLD-2023-020118-mmc3.xlsx-ST3_5-GENE
Caption: Supplemental Table 3
Genes (8): PLG, SERPIND1, THBD, PIGA, SERPINC1, PROC, ADAMTS13, PROS1
